Paper: PMC8178507
Source: Rummagene, which extracts columns of genes from supplementary tables. Genes are given as human symbols even where the study used another organism, and not in the table's order.

Column: CAM4-10-3593-s003.xlsx-Supplementary_Table_S2-Unnamed_8
Caption: locations of these five small RNAs and the overlapping genes are listed in Table **S2**  Table S2  Click here for additional data file
Genes (5): SRSF1 ABCA2 STK40 FLII EXOC2
